Gene lists read by software from the paper's tables and supplementary files (Rummagene). Names were converted to human gene symbols, whatever the organism studied; row order is not kept.

Genes (132): SIRT1 TUBB RNF138 SIK1 ANKS1A DUSP2 GALC C5AR1 PSMD8 SMAD7 EXOSC3 MX2 SLC26A11 KDM5B KLF9 SLC25A36 MARCKSL1 RELB PLA2G7 ATXN2 SF3A2 CHIC2 HCK TENT5A APH1B PLSCR1 GIMAP5 APOM NET1 ATM PHF13 SLC16A6 TLR4 ISG15 RLF GOLGA8B HSPA1A BAZ2B PSMA5 LMNB1 ID1 ZFAND2A SERPINB2 RNASEL OTUD1 ELK1 NFE2L2 MAPK1 DUSP19 IL1B ELF4 BCL2L11 NCOA7 RAB10 LSM4 TGFBI PPP3CC BTG1 ETS2 RNF10 P2RX4 NRIP1 PTGS2 MYC UBA1 CIRBP UBAP2L SF3A3 PEBP1 MRPS30 FAM117B RAB12 MSRA MCL1 MIDN P2RY2 RIOK3 TARDBP ANPEP HLA-DQB1 NR4A3 BTBD10 IDH1 PIK3IP1 IFNAR1 CCDC6 FBP1 CCR1 C3AR1 EGR1 PARP1 ADK CHMP1B NUDT7 SKP1 DPYD LPP RRAGD GAPVD1 NME1-NME2 XBP1 CD79A CD93 NFKB1 SLC30A1 LFNG STX7 USP30 CD63 PTPRC H3-3B JAK2 CLCF1 FKBP5 PTGES VPS35 IRS2 SLC23A2 IER5 KIF22 TCP11L2 TLR7 ZNF211 CEMIP2 EGR3 RBM14 PCNA ZFAND5 SDF2L1 RHOU CTNNBIP1 CX3CR1
Column: pone.0327829.s001.xlsx-Sheet1-Supplementary_Table_1_DECRGs_between_the_MG_and_control_groups

Genes (401): HSPH1 ZDHHC13 RPP40 ILRUN TLE3 CDC7 CYRIA GPBAR1 KMO COA3 FAM111A EFR3A CSF1R PAGR1 ZNF410 CNPY4 IKBKB ZDHHC6 GOLGA3 AARS1 PSME3 CNPY2 CCDC88A GAPT AGL SLCO3A1 NSMCE4A GNA15 LARP4B TMBIM1 NINJ1 APBB1IP NUP188 ADSL MAX THYN1 MAPK3 MTIF3 NUP88 RPAP3 ACO1 ELP3 GID4 RTN1 PPAT ZNF302 ELP6 CTPS2 POC5 ATP6V1D DECR1 SESTD1 RPRD1A UPP1 MARCKSL1 WDR45B DDIAS BCS1L SKP2 MRPL32 ZNF787 MRPL46 JAML EPRS1 UBXN6 ZNF146 LMTK2 GRK6 ANKDD1A COQ9 RAB7A HIKESHI ARFIP1 PCMTD1 MED20 YEATS2 ATG4C TIGD5 AZI2 ZDHHC16 MRPL27 OXR1 ZDHHC18 CEP170 CRLS1 HIRIP3 GLCE DPY30 METTL13 SLC12A6 ANKFY1 CXXC5 GMEB1 SLC5A6 BBS2 SRSF1 HVCN1 DNAAF10 BCL3 MAPKAPK2 MIS18BP1 INTS8 GLB1 ATG7 PHF14 GYPC TMBIM4 COQ6 GATB AHNAK SLC35B3 APPBP2 SDAD1 ZNF24 GART FAR1 XPO1 WTAP CHCHD4 HDAC2 ARV1 ANKIB1 GSPT1 SEC14L1 STK3 HACD2 FBH1 GNPAT DDX10 ELF4 DPAGT1 SWAP70 NAIP POLR3B TRAPPC12 ZNF544 MTX2 VPS37B CIRBP TRAF3IP2 RIC8B IARS1 RAB2A REXO2 IPO13 NPRL2 SMUG1 PLPBP MAN1A2 BRD7 RBM4B TRAF3IP3 NSF MRPS11 UBE2R2 REEP5 PWWP2A GMDS ALG8 TRAK2 VAMP4 ATL3 DNAJA4 RAB10 ZNF791 IFNAR2 PDZD8 BAG3 HNRNPA0 TXNRD2 SCLT1 MTAP RASSF5 TBCE NOP16 GATAD2A OMA1 IMMT SPRTN SPOUT1 SMARCA2 ARID4A VPS45 ARMC10 HNRNPUL2 SPATA13 RIMOC1 CCDC90B FASTKD1 LACTB2 BCL7B ZRANB1 SSB PRMT5 CHMP4B TIMM21 SUCLG1 PKP4 CASP1 MED13 ELL CLASP1 ACTL6A GOT1 HDDC3 HNRNPA2B1 SAP18 MAPK6 RXRB POLA2 SETDB2 DUSP10 ACOT13 PCMT1 PPM1A FMO5 GAB2 ATP6V0E1 TEX2 PI4KA SLC35A1 HERC4 USO1 RALA DARS2 SPTSSA APBA3 PDCD6 ATM CPEB4 NDUFB3 DCP1A TAMM41 GLIPR1 GOPC TTF2 MKKS AGFG1 STAMBP ECI2 PHAF1 POGLUT1 AIDA COPS5 KRCC1 ZNF207 PUS7 AFF4 SMIM3 HIBADH MITD1 PUM3 NACC2 PLIN2 ISOC1 PHC3 LYRM7 MAP2K4 MAP3K2 PRPSAP1 USP30 IFNAR1 SPG11 DNAJC13 PCGF6 SKAP2 GPRIN3 TMX3 SETD1A RELB ASPH GGPS1 PCNA SRSF7 CKAP5 MRPL18 BBS7 LPXN SLC25A25 SLC46A3 CHD2 UBAC2 PPP1R21 ACAD10 ARID5B ABHD3 HIBCH HSD17B4 SMAD3 SPAG9 NEK1 COQ5 BTK FLI1 MED14 MS4A6A CNDP2 SKIC3 DOCK7 ATG4A UBE2G1 CARD19 RIDA TBC1D31 PFKFB3 ISCA2 NARS1 PREB NCKAP1L CPT1A ZW10 LRRC8A SNX2 TSPAN31 SCRIB RNF20 SRXN1 KLHL42 CDC16 SLF2 ZFAND3 CCDC77 LYPLAL1 MAPK1 INTS2 ZNFX1 METAP1 CIMAP1B CCDC66 ATE1 PIM1 PANK2 ALG6 DYNLL1 AKIRIN1 PAQR8 EDC3 SEC23IP WDR12 OPRL1 VPS36 TMEM218 LYRM2 CLN5 METTL3 PIGF LARS1 FANCE TMX2 TTC27 PREPL APEH CCNYL1 COG4 SUPT20H GRB2 RRP1B GRSF1 UBE3C CDK13 GXYLT1 ACVR1B DCAF7 DDX1 FIG4 DROSHA UBE3B RBM14 BUB3 MDH1 IPO11 SAMD9L GRINA JARID2 EDRF1 PGM2 HMGXB4 CDK12 RIOK3 CHM SMARCAL1 CSTF3 CFAP298 TRMT13 TNIP1 ADCK1 CARD8 METTL25 ME2 FBXW7 ORC3 DFFB EXOC1 APTX AP4E1 OCEL1 PARP1 ZSCAN5A NUDT5 SLC25A11 WASHC3
Column: pone.0327829.s004.xlsx-Supplementary_Table_4-Unnamed_1

Paper: PMC12233237
